Paper: PMC11427686
Gene lists read by software from the paper's tables and supplementary files (Rummagene). Names were converted to human gene symbols, whatever the organism studied; row order is not kept.

Column: 41392_2024_1974_MOESM2_ESM.xlsx-NGS_data_of_8_enrolled_patient-Unnamed_10
Genes (67): TP73 LATS1 PIK3CG WRN PTPRO CREBBP HGF PCK1 APC SOX2 LRP1B MET POLE CSMD3 KMT2A HRAS KMT2C AMER1 MED12 KDM5C EPHA3 COL1A1 FLNA ZNF804B RAD50 NFKBIA FGFR3 ZNF750 CSF1R MITF AKT2 ARAF AR MYCL DNMT3A NOTCH1 TP53 CIC PIK3CA ROS1 CYP3A4 PTPRS ERCC3 MAP3K1 SMARCA4 PTEN ATRX ERBB4 RB1 ARID1A RET KIF5B TOP2A FANCE ESR1 KEAP1 EGFR KIT AURKA STAG2 RYR2 APOB TOP1 CDK6 FGFR1 CUL3 SMARCE1
